Paper: PMC8511293
Gene lists read by software from the paper's tables and supplementary files (Rummagene). Names were converted to human gene symbols, whatever the organism studied; row order is not kept.

Column: v1.xml-Table_1-Gene_symbol
Genes (77): ABHD4, ADH1B, ADH1C, ADH4, ADRA1A, ALDH2, ANKK1, APBB2, ARC, ARRB2, AUTS2, BDNF, CDH13, CHRM2, CHRNA10, CHRNA2, CHRNA3, CHRNA4, CHRNA5, CHRNA6, CHRNA7, CHRNA9, CHRNB2, CHRNB3, CHRNB4, CNIH3, CNR1, CNR2, CNRIP1, CREB1, CRH, CYP2E1, DAGLA, DAGLB, DBH, DRD1, DRD2, DRD3, DRD4, DRD5, FAAH, FAAH2, GABRA2, GABRG1, GPR119, GPR18, GPR55, GRIN1, GRIN2A, GRIN2B, HTR1A, HTR2B, HTR3A, HTR3B, IPO11, KCNC1, KCNG2, KCNJ6, MAOA, MGLL, NAAA, NAPEPLD, NGF, NPY, NRXN3, PECR, PPARA, PPARG, PTGS2, RGMA, S100A10, SLC18A2, SLC6A2, SLC6A4, TRPA1, TRPV1, TRPV4
